Paper: PMC7918778
Gene lists read by software from the paper's tables and supplementary files (Rummagene). Names were converted to human gene symbols, whatever the organism studied; row order is not kept.

Column: diagnostics-11-00294-s001.xlsx-TableS1-Gene_name; diagnostics-11-00294-s001.xlsx-TableS2-Gene_name
Caption: Click here for additional data file
Genes (13): GLB1 GNPTAB HGSNAT LIPA NEU1 SGSH HEXB CTSA IDUA NAGLU GALC ARSB GLA

Column: diagnostics-11-00294-s001.xlsx-TableS3-Gene
Caption: Click here for additional data file
Genes (51): GNE NEU1 CTSA GUSB OSTM1 NAGLU ASAH1 NPC1 SGSH CLN6 GNS GBA1 NAGA HYAL1 GLB1 GALC HEXA NPC2 MCOLN1 HEXB GLA SUMF1 CTSK LIPA MFSD8 GAA ARSA CLN3 CLN5 CTSD LAMP2 SMPD1 MAN2B1 IDS GALNS PPT1 GM2A TPP1 ARSB AGA PSAP FUCA1 IDUA SLC17A5 CLN8 CTNS MANBA GNPTAB GRN HGSNAT DNAJC5
